Gene lists read by software from the paper's tables and supplementary files (Rummagene). Names were converted to human gene symbols, whatever the organism studied; row order is not kept.

Genes (180): SHBG, P2RX3, CACNA1A, CACNA1S, BTK, SELP, HCRTR2, LTB4R2, ADCY1, FERMT3, CES1, TUBA1C, SCN9A, CYSLTR2, PLEK, TBXA2R, ITGB1BP1, SIRT2, HSD3B1, GBA2, PLCB1, FNTB, NR3C1, PDE4D, HMGCR, P2RY6, GLRA3, FADS1, OPRK1, PRKAA1, ATP1A2, PRKCE, TUBA3E, MAPT, TXK, P2RX7, PRKAA2, CALCRL, TKT, PDE2A, PDE3A, CYP11B2, CACNA1D, CSNK2A2, PDE10A, PAX8, KNG1, LTB4R, BTC, PTGER4, CREBRF, NR1I2, IRAK4, PTGER3, GNB1, CACNA1F, PDE4A, LPL, CACNB1, CSNK2A1, INSR, LCK, CACNB3, TUBA4A, GBA1, ITGAL, ADAM8, CACNB2, NOTCH2, HSD3B2, CACNG1, HPGD, SMPD1, FARP2, PTGIR, PSEN2, ADORA2A, CD300A, APOC2, ROCK1, ADCY6, PDE4C, TNK2, PDE8B, P2RY4, ARRDC3, CACNA2D2, F10, FERMT2, LRRK2, MAP4, DNTT, GABRA5, GABRB3, HCRTR1, CACNA2D3, CHGA, CNR2, ADRB3, PTGDR2, TFAP2B, CCL24, FNTA, BCR, CACNA2D1, PTPN1, PDE4B, APH1A, PRKCG, PIK3CB, TYRO3, PGR, CYP17A1, CCL5, CACNA1B, HSD11B1, CYSLTR1, PIM2, TUBA3C, PIM3, INPP5K, ELOVL4, ABAT, HYAL2, PTGER2, SRD5A1, ATP1A1, EPHB4, PDE3B, TUBB1, NFKB2, MERTK, TRAP1, PTGIS, PRKCD, MAP3K7, PDE6A, CYP19A1, DAPK2, PRLR, PRKCH, MZB1, SLC27A1, CACNB4, APH1B, CACNA1I, ABR, P2RY12, CCL25, ADAMTS1, NPPB, MCHR2, PTGFR, CCL28, CACNA1H, PRKCB, TNFSF4, NCSTN, NR0B1, ACACA, GNG2, IMPDH2, FADS2, PSENEN, PTGDR, DRD2, REN, SLC8A1, NEU2, CACNA1C, AKAP13, OPRL1, NPR3, TUBA3D, HSD11B2, ADRB1, MAP3K14, NPR1, CNR1, ATP1A3
Column: mmc6.xls-Venn-CuB

Genes (27): ELANE, GSDMA, CASP1, NLRC4, GSDMC, TREM2, CASP6, PRKACA, GSDMD, NAIP, DPP9, NLRP7, CARD8, NOD1, APIP, GZMA, ZBP1, DPP8, TIRAP, SCAF11, PYCARD, DHX9, NLRP1, CASP5, NLRP6, PJVK, NLRP9
Column: mmc6.xls-Venn-pyroptosis

Genes (1830): RIPK1, EEF1B2, NGFR, STON2, FUS, MAP2K7, BAGE3, DGCR8, PAWR, FTL, ERVW-1, KRT19, LNPEP, PRNP, HDAC6, GNG7, ANXA2, IFIT3, VEGFD, LGALS7, PPBP, LIN28A, SIRT6, ASAP2, ACTL8, SOCS3, LRRC8A, LGALS3, CA3, NES, KRT18, CBS, GAL, KL, HDAC1, HBP1, PTMA, NANOG, MCM3, RAG2, SPTAN1, RECQL5, GOLPH3, CHRNA5, GTF2A1, NEIL1, CD79A, GATA5, FGF4, KHDRBS1, METTL3, GNL3, GALNT3, CRP, TPPP3, IGF1, RECK, SERPINB9, SHMT2, FCGBP, CSF2, GSTP1, DLG5, PRC1, PSMC2, BLVRB, PCOLCE, PDCD1, MBD2, DEK, CMTM6, AKR1C2, SPINK7, SAFB, FGF2, FEZF1, HOXA1, MLXIPL, CYP2E1, GPX1, ANXA5, SERPINH1, ACTN2, CDC27, GLI3, DEFB103A, TRIM21, ANXA10, TIAM1, CES2, CTSL, EIF2AK3, FAS, TET2, NOTCH3, AIRE, SPIN1, IFIT1, BEX4, ZBTB7B, ADAMTS16, AQP3, PSMD4, CALD1, CD69, FASLG, ITGB8, RAB14, ATRX, CCN5, MAPK6, AXIN1, PIK3R1, VAV2, HHLA2, SCARB2, S100B, WWTR1, CYP24A1, RAN, DSC2, IL17A, AXIN2, MYOT, ENO2, JUN, CTNNAL1, TLR3, AFP, ADAM12, DHPS, FBLN1, QPCT, ALB, STOX2, E2F1, FNDC3B, AIF1L, KIR2DL1, DSPP, NID1, PHC2, ECRG4, PYM1, WRAP53, PFKP, CEACAM3, C6orf141, LRIG1, ATP7A, THBD, PPL, SYNE1, SKI, PRDX5, CITED4, BUB1B, WT1, COL1A2, IL2, YWHAQ, OSM, PGM1, ATP6V1C1, RRM2, TSC2, SMAD7, MT1F, UCHL3, NQO2, SCUBE2, ESM1, STRAP, CXCL1, CAPRIN2, ARID2, SLC39A7, NR1H2, HTRA3, HOXC6, CNBP, CD47, TP73, FSCN1, CSNK1E, MST1R, XRCC1, SERPINB3, PDHA1, ATM, TXNRD1, DDX60, KEAP1, HOXA9, SIRPA, TNN, TRAF4, MTA2, VCL, ADAM17, HNRNPH3, CTHRC1, METTL14, TACR3, ICAM2, MCM7, SFRP2, KDM8, MT1G, PAK2, TPM1, LSM12, BAG3, STK4, BSG, SMARCE1, PROM1, EIF4E, CD68, SIX1, PFN1, AZU1, EBAG9, SKIL, CDC42, KLF2, HPX, DPT, FAIM2, MIF, PPP3R1, CRABP1, MYH11, MTFP1, ZWINT, GDNF, MALT1, TP53, CCL18, LGALS3BP, SERPINF1, HNRNPA0, CAMP, HSPA4, HSF1, LMNA, HNRNPH1, USP14, ZC3HAV1, LOC100533997, MTSS1, MME, FGFR2, RMDN1, PRDX4, EHMT2, RPL14, PHLPP2, ELAVL4, BRINP1, CD86, PTP4A3, BECN1, KRT9, TRIM24, RRAS2, SUOX, SPRR2B, HNRNPAB, MSN, HNRNPL, H2BC5, PEBP1, FCGR3A, DAP, TINCR, ETV7, FOXC2, DDR1, PABPC1, NHERF1, APC2, LTA, USP9X, KLF4, USP17L2, KLF16, PRDX1, PLA2G2A, CDC37, IL11, MAP2K1, LRP6, NUPR1, B2M, DDX3X, ZNF207, XDH, PDIA6, RAC1, ADGRE5, CXCL8, NUP88, TFAP2A, PTPRC, IDH1, CDKN1B, JAG2, CKS1B, HNRNPR, ALDH2, H2AC1, ANG, TGFBR2, CDC7, SMAD3, COL6A1, RPE65, ELF3, WASF1, PC, FZD6, IFI27, GRIN1, KCNC4, VCAN, CD80, EEF2, TWIST1, TXNIP, CLDN1, LAMA1, PDE10A, MYL12B, TTN, PRPF8, HIKESHI, ATP7B, FGF8, NOTCH4, MIA2, MYH7, ALPP, DUSP4, CAPG, PLAU, FOXC1, WNT1, TGFBR1, EIF5, ERCC1, PDZK1IP1, NFE2L2, IDH2, NUS1, RIN1, F2R, IL33, MTHFD1, CD274, PAX5, PTK2, SEC23A, BAG1, GLS, CDK4, CREBBP, FLNB, CLPTM1L, FKBP1A, MGMT, WIF1, RUVBL2, LRP8, HSPA5, CALR, PXN, PDCD7, IPO9, CCL7, CIP2A, POLR2B, CCNE1, H2BC1, LIN7C, PTMS, IRS4, KLK5, UBE2B, KLF10, MICB, CHUK, MSH6, DLC1, OAF, RNASE7, EEF1A2, DNAJB7, RICTOR, PPIB, TAB2, APOBEC3B, PTPRF, ABCB10, AGK, H2AC6, CD9, CXCL2, H2AC20, PMS1, SRSF1, KCNN4, EWSR1, CTSB, MRC1, IL12B, NAPSA, PREX1, RHBDF2, SPHK1, SETD6, TRAF6, S100A9, ARMCX5, MSI2, APOE, SNRNP200, PLD1, IFITM3, LAMP3, PTEN, ETV4, AKR1A1, MB, DACH1, FGFBP1, VAV3, H2AJ, IGFBP3, SUGP1, CHEK2, DEFB103B, VCP, CAVIN2, ENG, CD276, APEX1, PIK3C2A, PGRMC1, GLYAT, CDC25A, H2BC12, GC, ANOS1, TXNDC5, NOTCH1, SKP1, KRT10, CLDN4, SPRR2G, CCNA1, CP, STIP1, CBR1, DES, IFIT2, N4BP2L1, BMPR1A, TIMP1, CRABP2, MT-ND1, MAGED4B, HLA-G, ZNF510, ITGA5, IRX5, SULT1A1, CD81, PLTP, VANGL1, AGO1, KRT8, DSC3, NMT1, SENP5, MMP13, PRKCQ, BDNF, GLI1, F2RL1, CMA1, CLDN7, XRCC3, U2AF1, EPCAM, PAX9, CCND2, H1-2, SPAAR, GRHL2, RRAGC, KRT84, LASP1, TOP2A, MSX2, ANGPTL4, LPIN1, GRK3, MAP1S, MYBPC1, H2BC4, IL1R1, OSER1, KRT20, TMEM184B, PITPNM3, ITGA4, CISH, FOXO1, TSPAN4, PPM1A, CYP27B1, TGFB2, PFN2, PTS, FANCD2, DACT2, SRPX2, CAMK2G, CPLANE1, MTDH, CDC20, COPS5, NAT2, SYCP1, EIF4EBP1, EEF1D, PDCD4, CTNNA1, BBOX1, MELK, NUMA1, RUNX1, RACGAP1, AGT, ABCE1, SOD1, CYP3A5, ABCC10, IFI16, MMP12, PDK2, INPP4A, SMARCC2, SERPINB5, BIRC2, POSTN, SLC2A4, PIWIL2, TYMS, DDB1, THOC1, RPSA, MPO, KMT2C, LGALS9, TRIM11, NID2, CAT, PSG2, LOXL4, HINT1, RALGAPA2, ABCB1, SELENBP1, CLIC1, GIT1, YWHAH, ATG16L1, FMO2, HNRNPUL2, DLX5, NUSAP1, RGS12, EMP1, MMP14, FAP, DYNC2I2, SRSF5, SATB2, YKT6, PRDX2, SOX7, SNAI1, NIPAL1, RIGI, SMURF2, ITGB6, RGMA, ACP1, TLK1, CEACAM1, HLA-C, LDHA, LAMA3, WRN, TFE3, TRPM8, BCAR1, KRT4, CYP1A1, BRF1, ESRP1, GDF5, SCGB1A1, SCAI, GSTM1, IAPP, SMARCD2, SSB, PMS2, TRH, FHOD1, OSMR, PSPN, PAIP1, EGFR, PTPRA, ZEB2, PAXX, LATS1, RPS5, PPIA, VEGFC, TTYH2, RAF1, RNF145, ARHGDIA, PNPLA6, MAGEA4, EPAS1, JUP, MMP11, TNFSF13, RSF1, MLH1, FANCG, HSPA1A, CKB, MCM6, FAM168A, IPO4, H4C1, EMD, PCNA, TBXT, SMARCB1, P4HB, EP300, ITGAV, CCR3, ITGB4, FUT2, PIK3R5, TJP1, GATA4, LEF1, CTNND1, CDK2AP1, RABGAP1, CCNE2, SND1, ARHGAP24, EXOC4, ICOS, WDR5, MYO6, CASP14, MFGE8, PROS1, KRT13, JMJD6, WEE1, CTNNBL1, SCN5A, GADD45A, G3BP1, HIPK3, TGFBR3, VTN, ERCC2, LARP1, SPARC, BMP2, PTGES, CD59, RPL7A, PTTG1, TEP1, MAPK3, HBEGF, SEMA3B, TFAM, NQO1, CFLAR, HNRNPK, TAP1, MEPE, RABL3, APLP2, RASSF2, SEMA4A, SNAI2, CDK6, MMP7, BHLHE40, HNRNPDL, ATG13, RPS25, CAMK2N1, KTN1, RAD51, ZFAND4, CIAPIN1, CD37, BICD2, PBK, C3, INHBA, BRINP2, ATP2A2, M6PR, DKK1, SPRR1B, TNFRSF1A, RARS1, HGF, SEMA4D, NSD2, TNNI1, RPS2, CLCF1, SOD2, E2F3, TNFRSF1B, HSPA9, CDIPT, APOBEC3A, TFRC, TSHZ3, AICDA, CDKN1A, UMPS, MET, TLR9, HEATR1, SYBU, BGN, PLAUR, EGF, RAB2A, ZNF639, MCU, HNRNPA3, MUC20, AHCY, SKP2, FOLH1, GNAT1, DEFA3, PXDN, BID, EIF4A2, LCN2, ALYREF, ACTN4, STMN1, DMD, PBXIP1, LBP, LGI1, CTSD, ITGA2, DIXDC1, COL1A1, CERS6, AMFR, MAP2K3, MCFD2, LAMB3, GSN, TNFRSF18, KRT7, FYN, CDCA3, SERPINE1, NR4A1, CCN2, CD28, H2AZ1, RCAN1, MAD2L1, MMP28, KRT17, FAT1, SRSF2, GNS, SMARCC1, ING5, ACTN1, CACUL1, MMP21, ABCC1, CTAG1B, XIAP, VIM, ANP32A, KLF5, MCPH1, PRTFDC1, ABCB5, IQGAP2, ENO3, KIF5B, LAMC2, GPC1, KDM3A, FLOT1, ATR, H2AC8, MGAM, MDM4, TNFSF13B, CLEC9A, FKBP11, IFNG, CTNNBIP1, HDLBP, MTA1, LGALS1, PTK7, MYL3, PLIN3, CD40LG, RPL23A, FSTL1, CCR8, KLK6, TPM4, RUVBL1, GDF15, GSR, NFKBIA, POLG, RNF31, BRD7, STC2, TNC, RAB31, ING1, SIRT3, H2AC18, RPL22, TRIM14, NSFL1C, KDM5B, SLIT2, MLLT3, RAD21, EEF1G, HLA-A, PSAP, ILK, FABP4, PLK4, TERT, NNMT, PCNP, ANK3, ZBTB7A, RPS27L, ERCC4, RARB, PA2G4, FHL1, PSME1, OGG1, NDUFA13, XCL1, UVRAG, PKM, AMBP, CCNH, PIDD1, SERPINA1, DDR2, BCL9, TGFA, ENDOG, ASPH, RIPOR3, RGS2, CYP26B1, TCFL5, ZG16B, BCL6, FOXD1, TIMP3, FLOT2, CCNG2, FADD, TXN, IL10, DDAH2, CEBPB, SLC2A1, RPL27A, AREG, CDC73, ALPK1, RETN, HSPB1, TSPAN15, TLN1, LDHB, FZD5, ZNF460, NCAPG, ITGA3, AUNIP, RBP4, TFCP2, MT-CO1, NBPF14, NACC1, XPA, MIEN1, HSPD1, HSPB2, ABITRAM, ZC3H15, MAL, UBE2NL, AZGP1, DSG1, XCR1, SUMO1, GDI2, RETNLB, PDGFA, EREG, DSG3, RPL13, CARM1, PCNX3, TMEM182, ABO, ZNF582, CD164, S100A11, TMIGD2, MT1X, COX5A, MMP8, SEPTIN1, HMGA1, PRMT5, CXCL3, TMPRSS2, HMG20A, TRIB2, CD82, FANCC, LCN1, CDKL1, GJC1, KISS1, FOXM1, USP22, AFAP1, MAPK12, KRT3, PAX1, ENO1, EYA4, CMKLR1, FANCA, SMAD2, LEP, APOC3, MED12, DDX5, HOXB4, TAS2R8, IGFBP2, TGFB1, HSP90B1, SYP, COPS6, SIAH2, ABCG2, TOP1, DHRS9, VWF, CCND1, MDK, SLC2A3, IL13, CYP2R1, WNT2B, DEFA1, HNRNPA1, CEACAM7, DNMT3A, SLC12A4, ACTA1, LEMD1, E2F6, WNT5A, AKR1C4, TACSTD2, KRT5, AKR1B10, HAX1, CRK, PER2, RASSF1, DCLK1, HOXB7, LRG1, CELF1, AKAP11, MAGEA3, VEGFB, HOXC13, GPNMB, UBE2C, WWOX, DSP, SERPINB4, FGF7, MTAP, CXCR2, HOXA10, PTK6, SLC7A5, BMP6, YWHAE, DLEC1, GAS6, DEFB4A, NCOR2, YBX1, KRT16, CAPRIN1, TEK, STK32B, IGF2BP2, TRPA1, SLC2A2, PGAM1, COL11A1, CKMT1B, MAP1LC3B, LIX1, KLRK1, NME1, APP, ZIC1, DOT1L, FSCN2, ACKR3, LATS2, IRS2, IFI44L, KRT15, PER1, ZBTB33, ACE2, CXCL9, TUBB4B, DEFB1, SET, CA12, TNFRSF11B, RFC3, PRKCI, TRPC3, H2AX, LHPP, P4HA2, ST14, ADH1C, PTBP1, GATA6, CREB5, CD40, PON1, MAGEA9, BAX, NELL1, MED17, BAD, NUP98, AHR, ISG15, ARNT, HES1, GAD1, MICA, ING4, APAF1, PODXL, SPDL1, SOX9, HLA-B, BRD4, MED14, IRF6, DMP1, VCAM1, HMOX1, FKBP4, PRKD3, ILF3, HRAS, NDRG1, TMEM207, TET1, MVP, UBE2L3, SPA17, ATF3, RPL11, RIOK2, RBL2, OLFML3, CLU, CCR2, PIP5K1A, RMDN3, PAK1, H1-1, PAK4, RDH12, ID2, CRNN, NT5C1B, PLK1, GALR1, MAU2, SP1, TLR2, CX3CL1, IL27, WLS, CD44, H2BC15, MKI67, TIMP2, DACT1, CCN4, ZIC2, VHL, MAPRE1, MIA, HSPG2, MTNR1A, CLCA4, PGF, KANK1, BIRC3, B3GAT1, S100A16, MYC, AKR1C3, RCHY1, CEACAM6, MSH2, EPHA10, ERBB4, HOPX, CLPTM1, H2AC14, ITGA6, TMSB4X, NUP214, FOXA2, UBC, NUMB, GMNN, MARCHF1, CFH, MCAM, DLX1, PECAM1, NUCLEOLIN, MYH14, SOX4, STAG2, PPP1CA, AGRN, RNF180, PPP1R1B, GGT1, EIF4B, COL9A1, CYP2W1, HNRNPA2B1, MT-CO2, IPCEF1, SLC3A2, PROX1, RUNX3, TUBB, KPNA2, PPP1CB, SRP72, PSMD9, RPS20, TERF2, IFITM1, ARPC1B, MYH3, LIMS1, CCND3, FTO, EGFL6, TCTN1, TMPRSS11A, H1-3, PTGDS, DDX20, CSRNP1, FGFR4, YBX2, CSTA, PON2, EFNB2, CYCS, GOLM1, CKMT2, SIPA1, CD151, PLG, CMPK1, SF3A1, CRIPTO, NBN, JUNB, PLEC, GNA12, NELFCD, ANO1, SLC6A4, HNRNPM, TENM3, SHH, ADH1B, PON3, ZCCHC8, GPC5, CXCR4, SFRP5, DOK3, EPHX1, CIRBP, BCL2L1, AKT3, CHD5, NOTUM, ESRRA, RPN1, ECE1, RNASE3, BIRC5, RBP1, MSI1, GLRX3, TLR5, PTPN11, AURKB, ZRANB2, MED15, H2BC13, ETS1, DAG1, PTPRZ1, HDAC8, SMAD4, MYH8, SYT12, KLK4, LAMA5, RAB11FIP1, CHCHD4, KLRC1, ACTC1, TNFSF10, TGFB3, KRT78, BIN1, SEMA3F, SCGB3A1, ANXA4, APOA1, CDC6, UBE2S, HK2, FLNA, ALDH1L1, GSTT1, EPOR, GSK3B, CCT6A, CELSR3, ADAM9, EPSTI1, TARS1, CRKL, RPL6, FOS, DCN, UPP1, KIR3DL1, BBC3, HOXA5, RARA, PKD2, NRP1, CYP1B1, TOP3A, BRAF, PRKDC, MMP10, CDH3, G3BP2, CORO2A, NFATC3, ANKS1B, ECT2, IL37, ICAM1, AOC3, AGO2, TPM2, HIPK2, HMGCS2, CHAF1A, CDH2, DPF2, KLF7, MAPK7, GJA1, COL4A1, S100A2, RCN1, PRSS1, EDNRA, RALY, H1-5, PPA2, XRCC2, VTCN1, FGF3, CCL19, KLF17, NDRG2, ITGB1, PTHLH, MCL1, FHIT, MAGEA12, CXCL11, POMGNT2, COL4A2, FURIN, CTLA4, CA9, GRN, ANGPT1, RACK1, STAG1, ATG5, MED4, TFPI2, NOB1, NEDD8, DEF6, HSPH1, IGF2BP1, APC, STAT1, CDCA2, LEPR, CEACAM5, TYMP, MDH1, CTSK, RGS20, SACM1L, ALDH1A1, FGA, GAB1, ERH, GLI2, EPS8, ERCC5, SLC31A1, GALNT2, TPP2, SNX14, SLC1A5, ZMIZ1, CCR7, KLK7, BMP7, DHODH, CKAP4, LRP1B, PDE5A, H2BC9, TPBG, RBMX, CCL2, JPH4, FZD2, SQSTM1, TNNT3, CXCR1, EPHA4, MUC1, BEX1, CYLD, NKX3-1, TGM3, BRCA1, ELAVL1, PTBP2, G6PD, TGIF1, SPNS2, RHOA, NAP1L1, TPM3, BST2, TIGIT, PSMB8, MCM2, MAL2, SPOP, DNAJC21, FAM3C, TAGLN, DSG2, H2AC13, KLK13, CD36, NOX4, SERPINB1, KRT14, HMGA2, NAA10, H1-10, MAGEA2, SCARA5, RRM2B, STAB1, LPCAT1, CBL, XRCC5, H2AC7, C4BPA, CA1, TPI1, GDF10, FGFR3, MED24, TOP2B, SUPT16H, KIF20B, PIN1, GPR39, IL6R, HNRNPD, RASSF4, DPYD, HOXB5, SPP1, VPS13D, CNTN1, CTTN, RPS6, BCL2L11, XRCC6, ERBB3, IGF2, RET, IRF4, SOX2, MZF1, ARL6IP4, ME1, MDC1, H2AC12, GJB2, COL18A1, NLK, CCBE1, GIMAP7, DLGAP1, TRPM2, SMUG1, DBI, SLC22A3, PPARGC1A, F3, PRXL2A, FLT1, ANGPT2, FKBP5, PYGM, SIAH1, LTBP1, VSIR, HNRNPF, SRSF3, PPA1, S100A6, NOC2L, MED16, ILF2, COL4A3, FGFR1, CGB3, CA2, NEIL2, AGR2, DEPDC1, ITGB3, MAGEA1, CLTC, PCBP1, ADA, BACC1, KRT2, PSME3, CD46, HECA, ID1, SLC16A1, ERAP2, FERMT1, CAV1, NPM1, FABP12, RRAGA, H2AC11, H3C14, GPR87, LIN28B, PADI1, RPL34, COPS2, FOSL1, TACR1, IL23A, MDM2, GHRL, EGR2, SENP3, LOC102724334, RB1, ACTA2, MFAP4, SMAD6, NTRK2, TMPRSS6, CD55, H2AC25, S100A4, FOXP3, MMP20, SMIM31, RPS6KB1, ALCAM, PRKCSH, ROBO1, MIA3, DAAM1, AIFM1, HNRNPU, CPSF4, ATG9A, TP63, CMTM3, TAP2, EHF, VEGFA, EFNA4, ACE, CDCA5, KLK10, MAP1B, EFEMP1, EZR, RPRD1B, MAP3K11, SLC39A4, PPARGC1B, KLK8, TRPV4, HDGF, ALK, E2F4, BUB3, SDC1, ZBTB2, RAB5A, CDK5RAP2, CD163, AGO3, CDKN2A, BIRC6, SGPL1, DAB2, OLFM4, S100P, NFAT5, CD24, GRM5, NME2, XRN2, KRAS, CKM, CDC25C, BIRC7, CYBA, AKR1C1, XPC, AP2A2, S100A14, EFNA3, AMACR, IL7R, UNC13C, POLR2A, LBH, LYVE1, PGK1, IRAK1, HMMR, TAF1L, EIF4E2, CYGB, BMI1, CSNK1A1, CCN1, SLC16A4, DLX6, PKP1, CANX, H2AC21, ZEB1, BAK1, CD63, HSPA8, CCL4, SERPINE2, ALDOC, BCL10, ADAM10, GRAP, TOMM34, CTNNB1, PLOD2, LTO1, FOXP2, SFN, NOS3, CRH, ADAR, S1PR2, ATF4, SNX5, GBP1, DUSP1, B4GAT1, GAK, HDAC9, TNFAIP6, PGD, ALG3, YAP1, YARS1, CCT3, ANXA8, FGFRL1, TPD52L2, CDH1, L1CAM, CPB2, TAF15, YWHAZ, IGFBP5, SOX17, DKK3, F13A1, FUT1, FBXW7, RPL12, AGER, HOXA11, TAPBP, GPC3, BARHL2, COL6A2, SETD2, SATB1, FOXP1, GAPDH, ITPKA, DAPK1, ZYX, SLPI, SLC7A11, MTHFR, NAA15, RAB7A, NPY, HOXA7, RELA, MUC16, EPB41L3, ZNF394, E2F7, SYNCRIP, FGF1, PDCD1LG2, TUG1, THBS2, S100A8, PRDM2, DOCK1, F11R, S100A7, IGF2R, NOX1, DMBT1, NUDT1, POFUT1, TLR7, PRKAR2A, AKT2, EIF3B, TPD52, CSMD1, IBSP, QKI, THBS1, USP24, TLR4, ATL1, MUTYH, SNCG, PDPN, IDO1, KIF3B, LDOC1, CHAF1B, CD34, XBP1, TMEM97, CZIB, STAT5A, TNNT1, NGF, RMDN2, SAT1, MAGEA6, HAVCR2, AGAP2, IL17F, MUC4, POU5F1, HP, S100A1, FUCA1, FUT8, E2F2, CDKN2B, FABP5, HNRNPC, TSC1, RANBP1, NCOA7, LOX, DPAGT1, WDR77, CTCF, ACAP2, HOXB8, ZNF750, DSE, RRBP1, CHST15, HAS3, HPSE, RXRA, GP1BA, H1-4, DENND2D, CAP1, MPI, LMAN1, CMTM5, BCL2L2, MCM5, CARD10, DNMT1, SERPINF2, RNF181, CTBP2, TNFRSF10B, LPAR3, IGF2BP3, WNT5B, CDK7, CCR6, PLCE1
Column: mmc6.xls-Venn-OSCC

Genes (103): MAPK14, ADORA2B, ALOX5, JAK2, IL1RN, HSP90AB1, TNFSF11, EZH2, PTGS1, TNFRSF11A, EDN1, PPARG, PIM1, SYK, TNF, CXCL13, HDAC2, BMP1, NEU1, APLN, MTOR, CDK1, FBLIM1, CXCL12, POLB, CDK2, PLAT, KDR, FLT4, ANXA1, ATP6AP1, CCR1, NTRK1, AR, FASN, PDK1, BCL2, CASP7, TUBA1A, CCNB1, CXCR3, MMP2, KIT, NOS2, CDK8, SORD, KIF14, MMP3, PARP1, PDGFRB, MAP2, F12, PIK3CG, PFKFB3, CCNA2, REST, COL16A1, PTGS2, NR3C2, IL4, VDR, ADRB2, AKT1, MAPK1, CHEK1, SFRP1, JAK1, CCR5, CCL21, AURKA, IGF1R, MMP9, HAS2, GNAS, PSEN1, TUBA1B, ROS1, PRKCA, RPS3, NFKB1, ESR1, HSP90AA1, PIEZO1, PTGER1, TRPV1, MAPK10, ESR2, SRC, CCNC, PIK3CA, ITK, HIF1A, PIK3CD, CACNA1G, FN1, ITGB2, CCL3, FLT3, ERBB2, AXL, MMP1, ACLY, IL1A
Column: mmc6.xls-Venn-CuB_OSCC

Genes (18): IL1B, NLRP2, GSDMB, GZMB, HMGB1, GPX4, GSDME, NLRP3, CASP9, CASP8, AIM2, CASP4, FOXO3, IL6, IL18, SIRT1, PLCG1, NOD2
Column: mmc6.xls-Venn-pyroptosis_OSCC

Paper: PMC12159210
